Source: Rummagene, which extracts columns of genes from supplementary tables. Genes are given as human symbols even where the study used another organism, and not in the table's order.

Genes (5): KLK10, MC4R, OXT, POMC, PPIA
Column: fpsyt-10-00910.nxml--Gene
Caption: mean optical density (MOD). The antibodies used in the present study are listed in **Table 2**  Antibodies used in this studyNES1POMCOTMC4RGAPDHAlexa Fluor® 488Alexa Fluor® 594Goat anti-mouse IgG (H + L)Goat anti-rabbit IgG (H + L)

Genes (5): GAPDH, KLK10, MC4R, OXT, POMC
Column: fpsyt-10-00910.nxml--Antigen

Paper: PMC6914835
